Paper: PMC4132974
Source: Rummagene, which extracts columns of genes from supplementary tables. Genes are given as human symbols even where the study used another organism, and not in the table's order.

Column: NIHMS571151-supplement-1.pdf-11-JMJD1C
Caption: **Supplementary Table S1**
Genes (10): HERC2 HDAC1 CREBBP ARID1B ATM SMARCA2 BCL11A STAG3 EP300 KMT2A
